Paper: PMC11821532
Gene lists read by software from the paper's tables and supplementary files (Rummagene). Names were converted to human gene symbols, whatever the organism studied; row order is not kept.

Column: 41588_2024_2052_MOESM4_ESM.xlsx-ST4-Unnamed_1
Genes (347): ACAA1, ACVRL1, ACY1, ADAMTS15, ADAMTSL2, ADGRG1, ADH1A, ADH1B, ADH1C, ADI1, ADIPOQ, ADSS1, AFM, AGER, AGRN, AKR1C4, AKR7A3, ALDH2, AMY2A, AMY2B, ANG, ANGPT2, ANXA2, APCS, APOA5, APOF, ARHGEF25, ART3, ART4, ASGR1, ASL, ATRN, BCAN, BCHE, BIN1, BPHL, BRSK2, BTN3A3, C1R, C1RL, C1S, C3, C4BPA, C5, C6, C8G, C9, CA3, CA6, CACNA2D3, CAPG, CBLN1, CCDC126, CCDC80, CCL16, CCL18, CCL22, CCL25, CCL3, CCL3L1, CCL7, CD160, CD300A, CD36, CD4, CD46, CD58, CD59, CD72, CD8A, CDHR5, CFB, CFD, CFH, CFHR3, CFI, CHGB, CHI3L2, CHST11, CHST12, CHST9, CILP2, CLMP, COL15A1, COL3A1, COL6A2, COL6A3, COMP, CPM, CR1, CRABP2, CREB3L4, CREG1, CRELD1, CRHBP, CRP, CST3, CTSD, CTSO, CTSS, CTSZ, CXCL16, CYB5A, DCLK1, DCXR, DDT, DEFB4A, DKK3, DLK1, DLL1, DNAJB12, DNER, DNPH1, DPT, DPY30, EFEMP1, EFNA5, EGLN1, ENO3, ENPP7, ENTPD5, ENTPD6, EPHA1, EPHA2, EPO, ERAP1, ETFA, F11, F13B, F7, FABP1, FAH, FAIM, FAM171A1, FAM234B, FAS, FBLN5, FBP1, FBP2, FCER2, FCMR, FCN2, FCRL3, FCRL6, FGG, FOLR2, FTCD, FUT5, GALNT16, GCKR, GDF15, GGH, GHR, GLRX, GLTPD2, GM2A, GNPTG, GOLM1, GPD1, GSTA1, HAVCR1, HAVCR2, HBZ, HEXB, HMG20B, HP, HSD17B14, HSPA13, HTRA1, IDI2, IDUA, IGFBP1, IGFBP2, IGFBP5, IGFLR1, IGLON5, IL10RB, IL15RA, IL16, IL18R1, IL1R1, IL1RAP, IL1RN, IL2RB, IL36R, INHBB, INHBC, INSL5, ITIH4, JUND, KIR2DL4, KLB, KNG1, KREMEN1, KRT20, KYNU, LAG3, LARGE1, LAYN, LCP1, LEAP2, LECT2, LEFTY2, LEPR, LGALS3, LGALS3BP, LGALS4, LGMN, LINGO1, LRIG1, LRP10, LRP11, LUM, MAN2B2, MAPK13, MASP1, MCEMP1, MGP, MICA, MMP12, MMP19, MMP8, MRC1, MSR1, MXRA8, MYBPC1, MYORG, NAGLU, NCAM1, NCAM2, NCAN, NCR3, NFASC, NMB, NNMT, NPDC1, NPNT, NPTXR, NT5E, OLFM2, OLFML3, P4HB, PCBD1, PCDH10, PCSK7, PCSK9, PDXK, PENK, PGLYRP3, PI3, PKDCC, PLA2G2A, PLA2G7, PLAT, PLCG1, PLOD2, PLOD3, PLXNB2, PLXND1, PPIC, PPP1R1A, PRCP, PREP, PROK2, PROS1, PRSS8, PSAT1, PTGES2, PTGR1, PTPRU, PXDN, PZP, RBP5, RBP7, RCAN1, RELT, REN, RET, RFK, RIDA, RNASE1, RNASE4, RNASE6, RPL12, RPS6KA1, RTN4R, S100A12, S100A16, SAA1, SAA2, SAA4, SCGB3A1, SDF2L1, SECTM1, SELE, SEMA3C, SERPINA10, SERPINB8, SERPINE1, SERPINF1, SEZ6L, SFRP1, SHBG, SIGLEC7, SLAMF6, SLITRK3, SMOC2, SORD, SPATA20, SPINK4, SPON2, SRA1, ST3GAL1, SWAP70, TALDO1, TCL1A, THBS2, THBS3, THBS4, TLE5, TLL1, TLR1, TLR2, TMEM132B, TMEM132D, TNFAIP6, TNFRSF1A, TNFRSF1B, TNFSF13B, TNFSF14, TNFSF15, TPP1, TPSAB1, TPST1, TPST2, TREM1, TRIL, UAP1, UGT1A6, ULK3, UNC5D, UST, VASN, VEGFA, VWC2, WFDC5, WFIKKN2

Column: 41588_2024_2052_MOESM4_ESM.xlsx-ST5-Unnamed_2
Genes (339): ACAA1, ACVRL1, ACY1, ADAMTS15, ADAMTSL2, ADGRG1, ADH1A, ADI1, ADIPOQ, ADM2, ADSS1, AFM, AGER, AGRN, AKR1C4, AKR7A3, ALB, ALDH2, ALDOB, AMY2A, AMY2B, ANG, ANGPT2, ANXA2, APCS, APOA5, APOF, ARHGEF25, ART3, ART4, ASGR1, ATF6B, ATRN, BCAN, BCHE, BIN1, BPHL, BRSK2, BTN3A3, C1R, C1RL, C1S, C2, C3, C4BPA, C5, C6, C9, CA3, CA6, CACNA2D3, CAPG, CBLN1, CCDC126, CCDC80, CCL16, CCL18, CCL22, CCL25, CCL3, CCL7, CD160, CD300A, CD36, CD4, CD46, CD58, CD59, CD72, CD8A, CDHR5, CFB, CFD, CFH, CFHR3, CFI, CHGB, CHI3L2, CHST11, CHST12, CHST9, CLMP, COL15A1, COL6A2, COL6A3, COMP, CPM, CR1, CRABP2, CREB3L4, CREG1, CRELD1, CRHBP, CRP, CSNK2B, CST3, CTSD, CTSO, CTSS, CTSZ, CXCL16, DCLK1, DCXR, DDT, DEFB4A, DKK3, DLK1, DLL1, DNAJB12, DNAJB9, DNER, DNPH1, DPT, DPY30, EFEMP1, EFNA4, EFNA5, EGLN1, ENPP7, ENTPD5, EPHA1, EPHA2, EPO, ETFA, EVL, F11, F13B, F7, FABP1, FAH, FAIM, FAM171A1, FAM20A, FAM234B, FBLN5, FBP1, FBP2, FCER2, FCMR, FCN2, FCRL3, FCRL6, FGG, FOLR2, FTCD, FUT5, GGH, GHR, GLRX, GLTPD2, GM2A, GNPTG, GOLM1, GPD1, GSTA1, GZMA, HAVCR1, HAVCR2, HBZ, HEXB, HMG20B, HP, HSD17B14, HSPA13, HSPA1A, HSPA1B, HTRA1, IDI2, IFNLR1, IGFBP1, IGFBP2, IGFBP5, IGFLR1, IGLON5, IL10RB, IL15RA, IL16, IL18R1, IL1R1, IL1RAP, IL1RN, IL2RB, IL36R, INHBB, INHBC, INSL5, ITIH4, KIR2DL4, KLB, KNG1, KREMEN1, KRT20, KYNU, LAG3, LAYN, LCP1, LEAP2, LECT2, LEFTY2, LEPR, LGALS3BP, LGALS4, LGALS9, LGMN, LILRA5, LRIG1, LRP10, LRP11, LUM, MAN2B2, MAPK13, MASP1, MGP, MICA, MMP12, MMP19, MRC1, MSR1, MXRA8, MYBPC1, MYORG, NAGLU, NCAM1, NCAM2, NCAN, NCF1, NCR3, NFASC, NMB, NNMT, NPNT, NPTXR, NT5E, OLFM2, OLFML3, P4HB, PCBD1, PCDH10, PCSK9, PDXK, PENK, PGLYRP3, PI3, PKDCC, PLA2G2A, PLA2G7, PLAT, PLCG1, PLOD2, PLOD3, PLXNB2, PLXND1, PPIC, PPP1R1A, PRCP, PREP, PROK2, PROS1, PSAT1, PTGES2, PTGR1, PTPRU, PXDN, PZP, RBP5, RBP7, RCAN1, RELT, REN, RET, RFK, RIDA, RNASE1, RNASE4, RNASE6, RPL12, RPS6KA1, RTN4R, S100A12, S100A16, SAA1, SAA2, SAA4, SCGB3A1, SDF2L1, SECTM1, SELE, SEMA3C, SEMA6B, SERPINA10, SERPINB8, SERPIND1, SERPINE1, SERPINF1, SEZ6L, SFRP1, SHBG, SIGLEC7, SLAMF6, SLITRK3, SMOC2, SORD, SPATA20, SPINK4, SPON2, SRA1, ST3GAL1, SWAP70, TALDO1, TCL1A, THBS2, THBS3, THBS4, TLE5, TLL1, TLR1, TLR2, TMEM132B, TMEM132D, TNFAIP6, TNFRSF1A, TNFRSF1B, TNFSF13B, TNFSF15, TPP1, TPSAB1, TPST1, TPST2, TREM1, TRIL, UAP1, UGT1A6, ULK3, UNC5D, UST, VASN, VWC2, WFDC5, WFIKKN2

Column: 41588_2024_2052_MOESM4_ESM.xlsx-ST6-Unnamed_2
Genes (312): ACAA1, ACVRL1, ADAMTSL2, ADGRG1, ADH1A, ADI1, ADIPOQ, ADSS1, AFM, AGER, AGRN, AKR1C4, AKR7A3, ALDH2, AMY2A, AMY2B, ANG, ANGPT2, ANXA2, APCS, APOA5, APOF, ARHGEF25, ART3, ART4, ASGR1, ATF6B, ATRN, BCAN, BCHE, BIN1, BPHL, BRSK2, BTN3A3, C1R, C1RL, C2, C3, C4BPA, C5, C6, C9, CA3, CA6, CACNA2D3, CAPG, CBLN1, CCDC126, CCDC80, CCL16, CCL18, CCL22, CCL25, CCL3, CCL7, CD160, CD300A, CD36, CD4, CD46, CD58, CD59, CD72, CD8A, CDHR5, CFB, CFD, CFH, CFHR3, CFI, CHGB, CHI3L2, CHST11, CHST12, CHST9, CLMP, COL15A1, COL6A2, COL6A3, COMP, CPM, CR1, CRABP2, CREB3L4, CREG1, CRELD1, CRHBP, CRP, CST3, CTSD, CTSO, CTSS, CTSZ, CXCL16, DCLK1, DCXR, DDT, DKK3, DLK1, DLL1, DNAJB12, DNER, DNPH1, DPT, DPY30, EFEMP1, EFNA5, EGLN1, ENPP7, ENTPD5, EPHA1, EPHA2, EPO, ETFA, EVL, F11, F13B, F7, FABP1, FAH, FAIM, FAM20A, FAM234B, FBLN5, FBP1, FBP2, FCER2, FCMR, FCN2, FCRL3, FCRL6, FGG, FOLR2, FTCD, FUT5, GGH, GHR, GLRX, GLTPD2, GM2A, GNPTG, GOLM1, GSTA1, HAVCR1, HAVCR2, HBZ, HEXB, HSD17B14, HSPA13, HSPA1A, HSPA1B, HTRA1, IDI2, IGFBP1, IGFBP2, IGFBP5, IGFLR1, IGLON5, IL10RB, IL15RA, IL16, IL18R1, IL1R1, IL1RAP, IL1RN, IL2RB, IL36R, INHBB, INHBC, INSL5, ITIH4, KLB, KNG1, KREMEN1, KRT20, KYNU, LAG3, LAYN, LCP1, LEAP2, LECT2, LEFTY2, LEPR, LGALS3BP, LGALS4, LGALS9, LGMN, LILRA5, LRIG1, LRP10, LRP11, LUM, MAN2B2, MAPK13, MASP1, MGP, MICA, MMP12, MMP19, MSR1, MXRA8, MYBPC1, MYORG, NAGLU, NCAM1, NCAM2, NCAN, NCR3, NFASC, NMB, NNMT, NPNT, NPTXR, NT5E, OLFM2, OLFML3, P4HB, PCBD1, PCDH10, PCSK9, PDXK, PENK, PGLYRP3, PI3, PKDCC, PLA2G2A, PLA2G7, PLAT, PLCG1, PLXNB2, PLXND1, PPIC, PPP1R1A, PRCP, PREP, PROK2, PROS1, PSAT1, PTGES2, PTGR1, PTPRU, PXDN, PZP, RBP5, RBP7, RELT, REN, RET, RFK, RIDA, RNASE1, RNASE4, RNASE6, RPS6KA1, RTN4R, S100A12, S100A16, SAA2, SAA4, SCGB3A1, SDF2L1, SECTM1, SEMA3C, SEMA6B, SERPINA10, SERPINB8, SERPINE1, SERPINF1, SEZ6L, SFRP1, SHBG, SIGLEC7, SLAMF6, SLITRK3, SMOC2, SORD, SPATA20, SPINK4, SPON2, SRA1, ST3GAL1, SWAP70, TALDO1, TCL1A, THBS2, THBS3, THBS4, TLE5, TLL1, TLR1, TMEM132B, TMEM132D, TNFAIP6, TNFRSF1A, TNFRSF1B, TNFSF13B, TNFSF15, TPP1, TPSAB1, TPST1, TPST2, TREM1, TRIL, UAP1, UGT1A6, ULK3, UNC5D, UST, VASN, VWC2, WFDC5, WFIKKN2

Column: 41588_2024_2052_MOESM4_ESM.xlsx-ST7-Unnamed_2
Genes (297): ACAA1, ACVRL1, ADAMTSL2, ADGRG1, ADI1, ADIPOQ, ADSS1, AFM, AGRN, AKR1C4, AKR7A3, ALDH2, AMY2A, ANG, ANGPT2, ANXA2, APCS, APOA5, APOF, ARHGEF25, ART3, ART4, ASGR1, ATRN, BCAN, BIN1, BPHL, BRSK2, BTN3A3, C1R, C1RL, C2, C3, C4BPA, C5, C6, C9, CA3, CA6, CACNA2D3, CBLN1, CCDC126, CCDC80, CCL16, CCL18, CCL22, CCL25, CCL3, CCL7, CD160, CD300A, CD36, CD4, CD46, CD58, CD59, CD72, CD8A, CDHR5, CFB, CFD, CFH, CFHR3, CFI, CHI3L2, CHST11, CHST12, CHST9, CLMP, COL15A1, COL6A2, COL6A3, COMP, CPM, CR1, CRABP2, CREB3L4, CREG1, CRELD1, CRHBP, CRP, CST3, CTSD, CTSO, CTSS, CTSZ, CXCL16, DCLK1, DCXR, DDT, DKK3, DLK1, DLL1, DNAJB12, DNER, DNPH1, DPT, DPY30, EFEMP1, EFNA5, EGLN1, ENPP7, ENTPD5, EPHA1, EPHA2, EPO, ETFA, EVL, F11, F13B, F7, FABP1, FAH, FAIM, FAM234B, FBLN5, FBP1, FBP2, FCER2, FCMR, FCN2, FCRL3, FCRL6, FGG, FOLR2, FTCD, FUT5, GGH, GHR, GLRX, GLTPD2, GM2A, GNPTG, GSTA1, HAVCR1, HAVCR2, HBZ, HEXB, HSD17B14, HSPA13, HTRA1, IDI2, IGFBP1, IGFBP2, IGFBP5, IGFLR1, IGLON5, IL10RB, IL15RA, IL16, IL18R1, IL1R1, IL1RAP, IL1RN, IL2RB, IL36R, INHBB, INHBC, INSL5, ITIH4, KLB, KNG1, KREMEN1, KRT20, KYNU, LAG3, LAYN, LCP1, LEAP2, LECT2, LEFTY2, LEPR, LGALS3BP, LGALS4, LGALS9, LGMN, LILRA5, LRIG1, LRP10, LRP11, LUM, MAN2B2, MAPK13, MASP1, MGP, MICA, MMP12, MMP19, MSR1, MYBPC1, MYORG, NAGLU, NCAM1, NCAM2, NCAN, NCR3, NFASC, NMB, NNMT, NPNT, NPTXR, NT5E, OLFM2, OLFML3, P4HB, PCBD1, PCDH10, PCSK9, PDXK, PENK, PGLYRP3, PI3, PKDCC, PLA2G2A, PLA2G7, PLCG1, PLXNB2, PLXND1, PPIC, PPP1R1A, PRCP, PREP, PROK2, PROS1, PSAT1, PTGR1, PTPRU, PXDN, PZP, RBP5, RBP7, RELT, REN, RET, RFK, RIDA, RNASE1, RNASE4, RNASE6, RPS6KA1, RTN4R, S100A12, S100A16, SAA2, SAA4, SCGB3A1, SECTM1, SEMA3C, SEMA6B, SERPINA10, SERPINB8, SERPINE1, SERPINF1, SEZ6L, SFRP1, SHBG, SIGLEC7, SLAMF6, SLITRK3, SMOC2, SORD, SPATA20, SPINK4, SPON2, SRA1, ST3GAL1, SWAP70, TALDO1, TCL1A, THBS2, THBS3, THBS4, TLE5, TLL1, TLR1, TMEM132B, TMEM132D, TNFAIP6, TNFRSF1A, TNFRSF1B, TNFSF13B, TNFSF15, TPP1, TPSAB1, TPST1, TPST2, TREM1, TRIL, UAP1, UGT1A6, ULK3, UNC5D, UST, VASN, VWC2, WFDC5, WFIKKN2

Column: 41588_2024_2052_MOESM4_ESM.xlsx-ST8-Unnamed_2
Genes (319): ACAA1, ACVRL1, ADAMTS15, ADAMTSL2, ADGRG1, ADH1A, ADI1, ADIPOQ, ADSS1, AFM, AGER, AGRN, AKR1C4, AKR7A3, ALDH2, ALDOB, AMY2A, AMY2B, ANG, ANGPT2, ANXA2, APCS, APOA5, APOF, ARHGEF25, ART3, ART4, ASGR1, ATF6B, ATRN, BCAN, BCHE, BIN1, BPHL, BRSK2, BTN3A3, C1R, C1RL, C1S, C2, C3, C4BPA, C5, C6, C8G, C9, CA3, CA6, CACNA2D3, CAPG, CBLN1, CCDC126, CCDC80, CCL16, CCL18, CCL22, CCL25, CCL3, CCL7, CD160, CD300A, CD36, CD4, CD46, CD58, CD59, CD72, CD8A, CDHR5, CFB, CFD, CFH, CFHR3, CFI, CHGB, CHI3L2, CHST11, CHST12, CHST9, CLMP, COL15A1, COL6A2, COL6A3, COMP, CPM, CR1, CRABP2, CREB3L4, CREG1, CRELD1, CRHBP, CRP, CST3, CTSD, CTSO, CTSS, CTSZ, CXCL16, DCLK1, DCXR, DDT, DEFB4A, DKK3, DLK1, DLL1, DNAJB12, DNER, DNPH1, DPT, DPY30, EFEMP1, EFNA5, EGLN1, ENPP7, ENTPD5, EPHA1, EPHA2, EPO, ETFA, F11, F13B, F7, FABP1, FAH, FAIM, FAM234B, FBLN5, FBP1, FBP2, FCER2, FCMR, FCN2, FCRL3, FCRL6, FGG, FOLR2, FTCD, FUT5, GGH, GHR, GLRX, GLTPD2, GM2A, GNPTG, GOLM1, GPD1, GSTA1, HAVCR1, HAVCR2, HBZ, HEXB, HMG20B, HP, HSD17B14, HSPA13, HSPA1A, HTRA1, IDI2, IGFBP1, IGFBP2, IGFBP5, IGFLR1, IGLON5, IL10RB, IL15RA, IL16, IL18R1, IL1R1, IL1RAP, IL1RN, IL2RB, IL36R, INHBB, INHBC, INSL5, ITIH4, KLB, KNG1, KREMEN1, KRT20, KYNU, LAG3, LAYN, LCP1, LEAP2, LECT2, LEFTY2, LEPR, LGALS3BP, LGALS4, LGMN, LILRA5, LRIG1, LRP10, LRP11, LUM, MAN2B2, MAPK13, MASP1, MGP, MICA, MMP12, MMP19, MSR1, MXRA8, MYBPC1, MYORG, NAGLU, NCAM1, NCAM2, NCAN, NCR3, NFASC, NMB, NNMT, NPDC1, NPNT, NPTXR, NT5E, OLFM2, OLFML3, P4HB, PCBD1, PCDH10, PCSK9, PDXK, PENK, PGLYRP3, PI3, PKDCC, PLA2G2A, PLA2G7, PLAT, PLCG1, PLOD2, PLXNB2, PLXND1, PPIC, PPP1R1A, PRCP, PREP, PROK2, PROS1, PSAT1, PTGES2, PTGR1, PTPRU, PXDN, PZP, RBP5, RBP7, RELT, REN, RET, RFK, RIDA, RNASE1, RNASE4, RNASE6, RPS6KA1, RTN4R, S100A12, S100A16, SAA2, SAA4, SCGB3A1, SDF2L1, SECTM1, SELE, SEMA3C, SERPINA10, SERPINB8, SERPINE1, SERPINF1, SEZ6L, SFRP1, SHBG, SIGLEC7, SLAMF6, SLITRK3, SMOC2, SORD, SPATA20, SPINK4, SPON2, SRA1, ST3GAL1, SWAP70, TALDO1, TCL1A, THBS2, THBS3, THBS4, TLE5, TLL1, TLR1, TLR2, TMEM132B, TMEM132D, TNFAIP6, TNFRSF1A, TNFRSF1B, TNFSF13B, TNFSF15, TPP1, TPSAB1, TPST1, TPST2, TREM1, TRIL, UAP1, UGT1A6, ULK3, UNC5D, UST, VASN, VWC2, WFDC5, WFIKKN2

Column: 41588_2024_2052_MOESM4_ESM.xlsx-ST16-Unnamed_4; 41588_2024_2052_MOESM4_ESM.xlsx-ST16-Unnamed_5
Genes (7): COL6A3, COPS8, LRRFIP1, MLPH, PRLH, RAB17, RBM44

Column: 41588_2024_2052_MOESM6_ESM.xlsx-Fig3b-Unnamed_2; 41588_2024_2052_MOESM6_ESM.xlsx-Fig3b-Unnamed_52
Genes (5): C1R, COL6A3, F11, PCSK9, SPATA20
